Source: Rummagene, which extracts columns of genes from supplementary tables. Genes are given as human symbols even where the study used another organism, and not in the table's order.

Genes (30): PAWR, OR2T34, OBSCN, OTOG, KPRP, SARDH, CERS6, ARHGEF33, AZU1, RNF128, TNFRSF10B, UPP2, NUDT12, NOS1, TOX2, MAGEB18, PPP1R2C, GABBR2, MAP4K1, KHDC1L, NBPF12, C7, MFAP4, ADGRV1, DGKD, TTLL8, PHACTR1, DOCK2, ADAP2, TLN1
Column: pone.0285580.s001.xlsx-raw_data-Unnamed_3; pone.0285580.s001.xlsx-calculations-Unnamed_3
Caption: Quantification of ctDNA.Raw and final data with calculations of ctDNA levels before, during, and after NRT with regard to changes in tumor masses.(XLSX)  Click here for additional data file

Genes (25): DGKD, MAP4K1, DOCK2, UPP2, PHACTR1, TTLL8, CERS6, OTOG, SARDH, NUDT12, GABBR2, AZU1, MFAP4, ADAP2, TLN1, NOS1, TNFRSF10B, ADGRV1, PAWR, TOX2, C7, KHDC1L, ARHGEF33, PPP1R2C, MAGEB18
Column: pone.0285580.s001.xlsx-Final_Data-Unnamed_3
Caption: Quantification of ctDNA.Raw and final data with calculations of ctDNA levels before, during, and after NRT with regard to changes in tumor masses.(XLSX)  Click here for additional data file

Paper: PMC10619790
